Gene lists read by software from the paper's tables and supplementary files (Rummagene). Names were converted to human gene symbols, whatever the organism studied; row order is not kept.

Genes (5): MT-ND4, MT-ND6, MT-ND1, MT-ND5, MT-ATP6
Column: nihpp-2023.03.09.23287037v1.pdf-13-Gene

Paper: PMC10029066
